Paper: PMC8919135
Source: Rummagene, which extracts columns of genes from supplementary tables. Genes are given as human symbols even where the study used another organism, and not in the table's order.

Column: bsr-42-bsr20211921.nxml--Interacting_partner_pathway
Caption: factors, cell signaling proteins, cell cycle regulators, apoptotic proteins, and DNA damage response factors (**Table 1**)  Interacting partners of TaxCREB/AFT/p300HDAC1SUV39H1DROSHANEMOIκB proteinp105NF-κB proteinsTAB2RFN8PP2AA20TRAF6p53Ras proteins/mTOR pathwayMDAC1USP10
Genes (10): DROSHA, HDAC1, IKBKG, PTPA, SUV39H1, TAB2, TMEM190, TNFAIP3, TRAF6, USP10
